Paper: PMC11419381 (part 1 of 4)
Source: Rummagene, which extracts columns of genes from supplementary tables. Genes are given as human symbols even where the study used another organism, and not in the table's order.

Column: pgen.1011093.s003.xlsx-Sheet1-NSC_DELhet_n_169
Genes (109): ACTB ADAMTS5 ADISSP AGPAT2 ARHGDIA ASIC4 B3GAT2 CADM1 CAMKV CD151 CNIH1 COTL1 CPLX2 CTXN1 CYP3A5 DBNDD1 DPYSL4 DYRK2 EIF5 ELAVL2 ESRRG FAM131B FAM181B FAM222A FAP FBXO30 FHDC1 FSCN1 G3BP1 GCN1 GNG4 HES5 HEYL ID4 IL34 INA JAG1 KLHDC8A LGALS3BP LIMCH1 LIMD2 LIPG LPGAT1 LRP3 MLLT3 MOB1A MXRA8 MYLK MYO10 NAV3 NCS1 NDRG3 NHLH1 NID2 NPIPB5 NREP NRIP3 OCA2 PAFAH1B2 PAX6 PHLDA1 PITPNA PMEPA1 POU2F1 PRDM12 PRXL2B PSTPIP2 PTGES3 PTP4A1 RAB11FIP4 RAB30 RAB8B RASL10B RBMS3 RETREG1 RNF208 RUNX1T1 SCAMP1 SCG3 SERP1 SIKE1 SLC12A2 SLC1A2 SPOCK1 SPON2 SPSB4 SPTBN2 SRM SSNA1 THAP5 THY1 TLCD3B TMEM170A TMEM170B TRIM4 UBE2F VAX2 VWA1 VXN WFIKKN1 WNK2 WNT4 XKR7 ZBTB34 ZNF14 ZNF254 ZNF577 ZNF649 ZNF804A

Column: pgen.1011093.s003.xlsx-Sheet1-Unnamed_1
Genes (54): ADAMTS1 ADGRV1 AFF3 ALPK2 ATF4 CACNA2D1 CCN1 CEP250 CFAP20DC CNNM4 CPNE8 CPS1 CXCR4 DLL1 EGR1 EGR2 EIF2AK4 FOS GON4L GPR176 HES1 ID2 IER2 IER5 JUNB KCNK10 KIRREL2 MEIS1 MEX3B NEK9 NINL NKD1 NTNG2 PDE4D PEX3 PLCB1 PLK2 PRODH RAD52 ROBO3 SLC45A3 SLCO1A2 TAFA4 TENM2 TFAP2B TPM2 TRIM67 TUBA1C TUBB8 UNC5B UNC5C ZNF502 ZNF703 ZNF714

Column: pgen.1011093.s003.xlsx-Sheet1-NSC_DELhom_n_1170
Genes (627): AAK1 AASDHPPT ABCE1 ABHD13 ABI2 ABL2 ACAP2 ACBD3 ACER3 ACSS2 ACTA2 ACTR2 ACVR2B ADAM10 ADAMTS5 ADAT2 ADNP AEBP1 AFF4 AGFG1 AGO1 AGO3 AHNAK AKT3 ALG2 AMOTL1 ANKRD18B ANKRD50 ANXA2 AP3M1 API5 ARCN1 ARF4 ARID2 ARIH1 ARL5B ARL8B ARPP19 ASAP1 ASH1L ASXL3 ATAD1 ATE1 ATF6 ATF7 ATG14 ATP11B ATP6V1A AVL9 AXL BACH1 BAG4 BBS10 BCL2 BLOC1S6 BPNT2 BRAF BRMS1L BRWD1 BTG2 C2orf69 C5orf22 C5orf24 CACUL1 CADM1 CALM2 CALU CAND1 CANX CAPN7 CAPRIN1 CAPZA1 CASP3 CBLB CBLL1 CBX5 CCDC117 CCDC6 CCND1 CCNG1 CCNJ CCNT1 CCSER2 CD164 CDC37L1 CDC42BPA CDC42SE2 CDC50A CDK10 CDV3 CELF1 CEP170 CEP20 CEP85L CERS6 CFL2 CHML CKS2 CLK1 CLK4 CLTC CMBL CMTM6 CNIH1 CNN3 CNOT6 CNOT6L COL1A1 COL3A1 COMT COPS2 COQ10B CPD CPSF2 CREBRF CSE1L CSNK1G1 CSNK2A2 CTTNBP2NL CUL2 CUL3 CUL4B CUL5 DAAM1 DCAF16 DCP1A DCP2 DCPH1 DCUN1D1 DDAH1 DDB2 DDI2 DDX3X DDX6 DERL1 DESI1 DESI2 DFFA DGKB DIDO1 DNAJA1 DNAJA2 DNAJB1 DNAJB14 DNAJC16 DNAJC3 DYRK1A DYRK2 E2F7 EEIG2 EFNA5 EIF1B EIF2A EIF2AK2 EIF2S3 EIF3J ELAPOR2 ELAVL2 ELK4 ELOVL6 ENAH EPM2AIP1 ERBB4 ERO1A ESRRG F11R FAM169A FAM20B FAM222B FAM8A1 FAP FARSB FBLIM1 FBXO11 FBXO28 FBXO30 FBXW11 FBXW2 FEM1B FEM1C FER FHDC1 FIGN FNTA FRMPD2 FRRS1L FST FXR1 FYTTD1 G2E3 G3BP1 GAR1 GFPT1 GJC1 GLO1 GLRX GLS GMFB GMPS GNA13 GNAI3 GNAQ GNB4 GNE GNPNAT1 GOSR2 GPBP1 GRIN2B GSKIP GXYLT1 HAUS2 HDAC2 HECTD1 HEXB HEYL HMMR HNRNPA3 HNRNPH3 HNRNPU HPS3 HSP90B1 HSPA12A HSPA4L HSPA8 HSPD1 HYCC2 IDI1 IFITM1 IFNAR1 IGF2BP3 IGFBPL1 IKZF5 IMPACT INKA2 INSIG1 IPO7 IREB2 IRF9 ISLR2 ITCH ITGB1 ITPKB ITPRIPL1 JAG1 JRK KATNBL1 KCMF1 KDELR2 KDM5A KIAA0232 KIAA1586 KLF3 KLHDC10 KLHL15 KLHL23 KLHL24 KLHL28 KLHL9 KPNA1 KPNA3 KPNB1 KRR1 LAMTOR3 LEPROTL1 LIN28B LIPG LIX1L LPGAT1 LPP LRP6 LRRC58 LRRC8B LRRTM2 LTN1 LUC7L3 MACIR MAN1A2 MANEA MAP1LC3B MAPK6 MDM2 ME2 MED13 MED4 METTL8 MIB1 MIER1 MIMS2 MKKS MKLN1 MKRN3 MLEC MLLT3 MMD MOB1A MOB1B MORC3 MPZL1 MRPL35 MRPL38 MSANTD4 MSL2 MSMO1 MTAP MTMR2 MTMR9 MTPN MTREX MTX3 MYBL1 MYH9 MYL9 MYNN MYO10 MYOF NAA15 NANP NAP1L1 NCBP2 NCKAP1 NCOA4 NDC1 NDUFV2 NECTIN3 NEMP1 NEO1 NFAT5 NID1 NLK NRAS NREP NT5C3A NUAK1 NUCKS1 NUDT21 NUDT4 NUFIP2 OAZ2 OGFRL1 OLA1 OPA1 ORC2 OSTC OTP PAFAH1B1 PAFAH1B2 PAK2 PALM2AKAP2 PANK3 PAPOLA PBK PCBP2 PCMTD1 PCNP PCYOX1 PDIA3 PDIA6 PDP2 PFN2 PGM2L1 PHACTR4 PHC3 PHF20 PHLDA1 PICALM PIEZO1 PIGK PIK3R3 PLAU PLEKHA8 PNPLA8 PNPO POFUT3 POLH POPDC1 POU2F1 PPM1A PPP1CC PPP1R14C PPP1R15B PPP1R3E PPP2CA PPP3R1 PPP6C PRDM1 PREPL PREX1 PRKAR1A PRKAR2A PSEN1 PSME4 PSTPIP1 PTAR1 PTGES3 PTP4A1 PTPRE PTPRG PURB PURG PYGO1 QSER1 RAB11FIP4 RAB14 RAB18 RAB1A RAB22A RAB30 RAB31 RAB34 RAB8B RAD21 RANBP6 RAP2A RAPH1 RASSF8 RB1CC1 RBBP4 RBFOX2 RBM12B RBM18 RBM41 RBMS3 RBPJ RBPMS RC3H2 REEP3 RFTN1 RFX3 RHOA RIMOC1 RLIM RMND5A RMP64 RNF144A RNF169 RNF19A RO60 RRM2B RUMY2 RUNX1T1 SAMD4A SAR1B SC5D SCARB2 SCOC SDCBP SEC24A SEC63 SEPSECS SERBP1 SERINC3 SERP1 SERPINE1 SESN1 SGTB SH3BGRL2 SH3GLB1 SHTN1 SINHCAF SIRT1 SKP1 SLC12A2 SLC16A1 SLC25A36 SLC25A51 SLC26A2 SLC30A5 SLC33A1 SLC35G2 SLC36A4 SLC39A10 SLC4A7 SLC71A1 SMAD2 SMAD4 SMAD5 SMIM13 SNAPC3 SNTB2 SOCS4 SOCS6 SOS1 SP3 SPOPL SPP1 SPRED2 SREK1IP1 SRP9 SRPK1 STARD4 STAT1 STAU1 STK17A STK24 STOX2 STT3B STXBP1 SUB1 SUGT1 SYNCRIP SYPL1 TAF1B TAF1D TAOK1 TBCA TBL1XR1 TCF12 TEAD1 TFAM TFDP2 TGFBR1 THAP12 THAP5 THAP9 THEM6 THUMPD1 TIPARP TLK1 TM9SF3 TMED10 TMEM126B TMEM135 TMEM170A TMEM170B TMEM245 TMEM97 TNKS2 TNPO1 TOMM70 TOP2A TOPORS TP53INP1 TPM2 TRAF6 TRIM13 TRNT1 TSLIG3B TTC14 TTC21B TUT7 TXNRD2 UBE2D3 UBE2G1 UBE2K UBE2Q2 UBE3A UBR3 UBXN4 UBXN7 UFM1 UGCG URI1 USP14 USP15 USP3 USP46 USP47 USP7 UTRN VEGFB VMA21 VXN WAPL WDFY1 WDR26 WDR36 WDR82 WIPF2 YES1 YOD1 YTHDF3 YWHAE YWHAG YWHAZ ZBED11 ZBED6 ZBTB1 ZBTB10 ZBTB11 ZBTB21 ZBTB26 ZBTB33 ZBTB34 ZBTB44 ZC3H15 ZDHHC21 ZFAND5 ZFP1 ZFP30 ZFP41 ZFP62 ZFP91 ZKSCAN8 ZMYM1 ZNF12 ZNF121 ZNF14 ZNF148 ZNF184 ZNF24 ZNF248 ZNF250 ZNF254 ZNF260 ZNF286A ZNF33A ZNF37A ZNF391 ZNF397 ZNF417 ZNF443 ZNF501 ZNF543 ZNF561 ZNF566 ZNF597 ZNF627 ZNF644 ZNF652 ZNF664 ZNF669 ZNF708 ZNF770 ZNF791 ZNF891 ZRANB2 ZYG11B

Column: pgen.1011093.s003.xlsx-Sheet1-Unnamed_3
Genes (516): AARS2 ABHD17A ACACB ACAP3 ACD ACSL1 ADAMTS1 ADAMTS13 ADRM1 ALDH16A1 ALDOA ALG10B AMOTL2 ANAPC2 ANO8 ANTKMT AP2M1 AP3B2 AP4M1 AP5Z1 APC2 ARC ARHGAP39 ARHGEF1 ARL2 ARVCF ASCL1 ASPSCR1 ATAD3A ATF4 ATP6V0E2 ATXN7L2 AURKAIP1 B3GALT6 B4GALNT4 B4GALT7 BAIAP3 BANP BBLN BBS5 BCL2L12 BCL7C BRF1 BRMS1 BRSK2 C12orf57 C2CD4C C2orf72 CACNB1 CACNB2 CACTIN CAPN15 CASKIN1 CBS CBX2 CBX4 CBX6 CBX8 CCDC12 CCDC124 CCDC137 CCDC57 CCDC85B CCN1 CDC37 CDH23 CDK9 CELF3 CENPB CENPV CERCAM CFAP119 CFL1 CHAC1 CHID1 CHLSN CHMP6 CHTF18 CIB1 CLASRP CLCN7 CNIH2 COL7A1 COPS7A CPNE8 CPSF1 CPT1C CREB3L4 CRIP2 CROCC CSNK1G2 CTXN1 CXCR4 CXXC1 CYBA CYBC1 CYP51A1 D2HGDH DALRD3 DBN1 DCLK2 DCTPP1 DDX41 DDX51 DECR1 DEF8 DENND6B DGCR6L DHRS13 DHX30 DHX38 DIPK1B DLL1 DMAP1 DMPK DMWD DNAJC11 DOT1L DPP7 DTX3 DTYMK DUS1L DUS3L DUSP26 DUSP6 DUSP9 DVL1 DYNC2I1 DYNC2I2 E2F4 E4F1 ECI1 EDC4 EDF1 EEF1D EGFL7 EGR1 EGR2 EGR3 EIF4A1 ELOF1 EMC6 EME2 ENDOG ENO1 ENTPD6 EPB41L3 EPHA3 EVI5L EXOC7 EXOSC4 FAAP100 FAAP20 FAM149A FAM171A2 FAM193B FAM20C FANCA FANCE FBXL14 FBXL15 FBXL19 FBXL6 FBXW9 FIZ1 FLYWCH2 FOS FOXJ1 FSD1 FUZ FZD1 GABBR1 GADD45G GADD45GIP1 GALNT9 GAPDH GBX2 GCSH GFER GMPR2 GNAZ GNG3 GNPTG GPAA1 GPANK1 GPC1 GPR137 GPRASP1 GPS1 GPSM1 GPT2 GSTP1 GTF2IRD2 H1-10 H2AX H3-3A HAUS5 HES3 HEXD HGS HID1 HINT2 HNRNPA1L2 HRK HSPBP1 ID2 IDH3B IER2 IMP3 IMPDH1 ING5 INPP5E INSM1 IRF3 IRS1 JMJD8 JUNB KBTBD4 KCNAB3 KCNMB3 KCNN1 KCNQ2 KCNQ4 KCTD15 KEAP1 KIRREL3 KLHL21 KMT5C LAG3 LAMA5 LBX1 LGALS8 LLGL1 LMF2 LONRF2 LPAR2 LRP3 LRRC14 LRRC45 LSM4 LZTR1 LZTS2 LZTS3 MAF1 MAN1B1 MAPK8IP3 MARCKSL1 MBD3 MCRIP2 MED16 MED22 MED24 MED25 MEOX1 METRN METTL26 MEX3B MIB2 MICAL1 MIGA2 MLLT1 MLLT6 MNMIP1 MPDU1 MRPL28 MRPL4 MRPS34 MUS81 MYO19 MYT1L N4BP3 NADK NAGLU NARF NAT14 NBEAL2 NCBP2AS2 NCDN NDOR1 NDUFB7 NEDD8 NEK9 NFKBIA NICOL1 NINL NKD1 NLGN2 NME4 NPAS4 NR2F1 NR4A1 NRSN2 NRXN2 NSG1 NT5DC2 NTHL1 NTNG2 NUAK2 NUBP2 NUDT16L1 OBSCN OBSL1 OGFOD3 OSCP1 OTUB1 PAFAH1B3 PAOX PCDH8 PCYT2 PDLIM7 PEMT PES1 PEX10 PFDN2 PFKL PFN1 PGAM1 PGAM4 PGAP6 PGLS PGP PIGQ PIN1 PKN1 PKN3 PLPPR3 PLXNA3 PLXNB1 PNPLA7 POLD1 POLR2E POLR2I POLR2L POMT1 POMT2 POU2F2 PPAN PPARD PPOX PPP1CA PPP1R12C PPP1R16A PPP1R37 PPP2R3B PPP4C PPP6R2 PRKCG PRMT1 PRPF19 PRPF31 PRR7 PTDSS2 PTGES2 PTGR1 PTOV1 PYCR3 RAB11FIP3 RAB24 RAB40C RABGGTA RAD51C RAI1 RANBP3 RARA RARRES2 RBM15B RBM42 REEP6 REPIN1 RER1 REX1BD RFXANK RHBDD3 RHBDL3 RHOB RHOT2 RHPN1 RING1 RNASEH2B RNF166 RNF25 RNF40 ROGDI ROMO1 RPL41 RPSA2 SCAND1 SCRT1 SDF4 SEC14L5 SENP3 SETD1A SFI1 SFSWAP SGSH SGSM2 SHD SLC12A9 SLC1A5 SLC25A11 SLC25A22 SLC2A4RG SLC38A10 SLC66A1 SLC66A2 SLC6A8 SLC75A1 SMARCD3 SMPD2 SMPD3 SNAPC4 SNRPB SNRPC SNX17 SOCS3 SOCS7 SOX12 SOX4 SPHK2 SPPL2B SREBF1 SRF STUB1 SURF6 SYT2 TAB1 TAF1C TAFA4 TBC1D9B TBCB TBCC TBCD TCF25 TELO2 TENM2 TFPT THOP1 TIMM13 TIMM29 TIMM44 TM7SF2 TMEM108 TMEM145 TMEM147 TMEM160 TMEM161A TMEM203 TMEM259 TMEM39B TNK2 TNRC18 TONSL TOR2A TPGS1 TPI1 TRABD TRIR TRMT1 TRMT2A TSC22D4 TSGA10IP TSNARE1 TSNAXIP1 TSPAN4 TUBB4B TUBB8 TUBGCP2 TUBGCP6 TYK2 U2AF2 UBA7 UBE2S UBL7 UCKL1 UQCC4 VARS2 VEGFA VPS28 VPS37B VPS9D1 WDR13 WDR18 WDR24 WDR54 WDR6 WDR90 WHR1 WNT5B YJU2B ZBTB12 ZDHHC22 ZDHHC8 ZFTRAF1 ZGPAT ZNF154 ZNF276 ZNF316 ZNF358 ZNF384 ZNF428 ZNF444 ZNF513 ZNF517 ZNF579 ZNF598 ZNF696 ZNF71 ZNF76 ZNF768 ZNF775 ZNF783 ZNF787 ZNF865 ZNHIT2 ZNRD2 ZSCAN1

Column: pgen.1011093.s003.xlsx-Sheet1-NSC_DELhet_PB_n_240
Genes (115): ABCE1 ALG10B AMD1 ARHGAP45 ARID3A ARL4A ARL4C B3GNT5 B4GALNT3 BCAM BCLAF1 BEND4 CACNA1E CCDC85C CDON CGGBP1 CHML COL27A1 COMT CORO2A CPAMD8 CPNE7 CRYZ CUX2 CYYR1 DLD DLEU7 DNAJC15 DUSP9 EML5 ENTREP2 EPB41L3 EPRS1 FAM174A FANCC FOXP1 G3BP1 GFOD1 GNAL GPR27 GPR63 GRPEL2 GSE1 HAUS6 HNRNPA3 HSPH1 IGFBP4 IMPA2 INF2 IPO5 JPH1 JRK LARS1 LCLAT1 LIN7A LRBA LRP4 LRRC34 MAP3K5 MCM4 MYO1D NCR3LG1 NEDD9 NNAT NRCAM NRXN1 NT5DC3 NTN4 NTRK2 PAICS PBX1 PERP PLIN2 PPARA PPAT PRKCA PRR14L PTGR1 RAB11FIP5 RALYL RGS10 RHBDL3 RIMS2 SLC13A3 SLC16A1 SLC1A2 SLC2A13 SLC30A4 SLC6A15 SLC7A2 SLC8A1 SLCO4A1 SNAP23 SOAT1 SPART SYNCRIP TEX15 THSD4 TRA2A TRPS1 TYW3 WDR43 WNT4 WNT7B XPO4 ZFP41 ZNF502 ZNF562 ZNF577 ZNF626 ZNF649 ZNF714 ZNF737 ZNF804A ZRANB2

Column: pgen.1011093.s003.xlsx-Sheet1-Unnamed_5
Genes (123): AGO3 AJUBA AP3B2 ATP5F1E B3GAT2 C2orf72 C8orf58 CACNB1 CACNG7 CBR1 CLIP3 CLU CNN1 CNTN2 CPLX2 CPNE8 CRABP1 CSRP1 CUBN DNAJB2 DUSP8 EBF2 EFEMP2 FABP7 FGD3 FGFBP3 FHL3 FNDC4 FRAT1 GABRG2 GALNT9 GCFC2 GMIP GNG2 GNG3 GPR176 GSDMB GSTO1 HAS3 HEYL HSPB1 IAH1 IFITM2 IGDCC3 ILDR2 INA INPP5F INSM1 IRAK1 JAG1 JARID2 KCNN3 L1CAM LGALS8 MANEAL MAP3K12 MAPRE3 MEIS3 MTTP MYD88 MYO10 NCALD NCAN NEFL NEFM NKAIN4 NMNAT2 OLFM2 OTP P2RX3 PAQR6 PARD3B PCBP4 PCDH8 PDZRN4 PHACTR3 PHLDA1 PHYHIPL PNPLA3 POU6F2 PRICKLE2 PRSS23 PTPRN RAD51C RASD1 RNFT2 ROBO1 SCD5 SCG2 SCRT1 SEZ6L2 SH3BGRL3 SHC2 SLC22A17 SLC30A3 SLC60A2 SLC6A8 SLCO1A2 SMIM7 SMPD3 SPOCK1 SRGAP1 STMN2 SVIL SYP THBS1 THBS3 TIMP1 TLCD3B TLE5 TMEM130 TMEM59L TMSB15A TP53INP1 TRPM4 TUBA1C UBE2L6 VASP VPS37B WBP2 ZDHHC4 ZNF154 ZSWIM4

Column: pgen.1011093.s003.xlsx-Sheet1-NSC_DELhom_PB_n_412
Genes (159): ACBD6 ACSBG1 ADGRB1 AFF3 AHNAK AIF1L ALDH1L2 ALDOA AMD1 ARID3A ASCL1 BCL2L1 BEND4 CACNA1E CALCRL CCDC33 CDON CHAF1B CLSPN COL27A1 COLGALT1 CORO2A CPAMD8 CPVL CRYZ CTDSP2 CYYR1 DHX9 DIRAS1 DLEU7 DUSP9 EGLN1 EMID1 EML5 ENO1 ENTREP2 EPB41L3 EPHB6 FAM162A FBL FEN1 FOXO1 FOXO6 FUS GAPDH GAREM2 GAS1 GNL3L GPR27 GRIN3A GTF2H2 H2AJ HASPIN HELLS HIF3A HNRNPF HNRNPM HNRNPU INSYN2B IRAK1 JRK KCNK10 KIRREL2 KISS1R KLHL11 LRP4 LRRC4 MAK16 MCM4 MRE11 MXRA8 MYO1D MYRF NANS NARF NBPF1 NCKAP5 NCOA5 NCR3LG1 NEDD9 NEFH NPPC NPY1R NRCAM OBSCN PAICS PAXIP1 PCDH1 PDK1 PDRG1 PFKFB4 PKM PLAGL2 PLIN2 POFUT1 POLE3 POMK POU2F1 PREX1 PRKCA PRKCQ PTGR1 RAB11FIP5 RAB36 RAD51C RASL11B RBM4B RCC1 RDH13 REC8 RHBDL3 RIMS4 RNFT2 RWDD2B SAPCD2 SEC14L6 SERPINB1 SFT2D2 SHISA7 SKI SLC13A3 SLC1A2 SLFN5 SMAD9 SOX1 SRSF1 SRSF3 SRSF7 STARD7 STC1 STRA6 TCF7 TEX15 TEX261 THSD4 TM9SF4 TPI1 TPPP3 TPX2 TRAM1L1 TYW3 U2AF1 UBTF UHRF1 WNT3 WNT7B XPNPEP3 ZBTB12 ZC3H4 ZDHHC23 ZNF100 ZNF101 ZNF132 ZNF37A ZNF43 ZNF445 ZNF502 ZNF561 ZNF844

Column: pgen.1011093.s003.xlsx-Sheet1-Unnamed_7
Genes (243): ABCA7 ABLIM1 AEN AFAP1 AFF4 ANKRD6 ARL4D ARMH4 ASPHD1 ATF3 ATOSA ATP5F1E ATP6V1H ATP9A B3GAT2 BACH2 BCL2 BCR BORCS5 BRSK1 CA2 CACNA1I CAPN5 CBFA2T2 CCDC125 CDC42EP1 CDK10 CDKN1A CELF3 CELF4 CEP104 CILP2 CKAP4 CLIP3 CNGA3 CNN1 CNN3 CNTN2 COMT CPE CPLX2 CPNE8 CRB2 CTNND1 CTSF CYFIP2 DAB1 DCX DIXDC1 DNAAF9 DNMT3A DOCK4 DOK5 DPYSL3 DTX3 DUSP16 DUSP26 DUSP8 EBF4 ECEL1 EFHD1 EML2 ENC1 ENTPD4 EXTL1 FABP7 FGFBP3 FGFR3 FHDC1 FILIP1 FOCAD FRAT1 FSTL4 GAA GABRB3 GADD45A GCFC2 GDI1 GMIP GNAO1 GNG3 GOLGA2 GPC2 GPCPD1 GPR155 GPR176 GTF2F2 HDAC5 HEYL HIP1R HPS4 HSPA12A HSPA1A IAH1 ID4 IGDCC3 IGFBPL1 ILDR2 INA INPP5J ITGB8 JAG1 JARID2 KCND3 KCNN3 KDM5B KLF9 L1CAM LIMCH1 LIPG LRRTM2 MANEAL MAPT MCAM MEIS3 MICAL1 MYD88 MYO10 MYO16 MYO1B MYT1 NAV3 NBAS NCALD NCAM1 NCAN NDRG4 NEFL NEFM NEO1 NHSL1 NHSL3 NIPSNAP1 NLGN4X NMNAT2 NRXN3 OLFM2 OSBPL3 OTP P2RX3 PARD3B PAX6 PCBP4 PCCB PCDHGA10 PCDHGB6 PCLO PDZRN4 PFKM PGGHG PHLDA1 PHLDA3 PHYHIPL PIK3IP1 PLAAT3 PLCD1 PLK2 PLK3 PLXND1 PNMA2 PPP1R14C PPP2R2B PRICKLE2 PRPF40B PTPRN RAI14 RAP1GAP RBMS3 RGS9 RHBDF1 RIMS3 ROBO1 ROBO3 RPS27L RPS6KA2 RTN1 RTN2 RUSC2 SAMD4A SCD5 SCG3 SCN2A SCN3B SCUBE3 SECISBP2 SEZ6L2 SGCB SH3BGRL3 SHC2 SIL1 SLC12A4 SLC25A25 SLC44A2 SNCAIP SNX32 SPARC SPOCK1 SPTAN1 SRGAP1 SRGAP3 STAT1 STAT4 STMN2 STMN4 STX3 STXBP1 SVIL SVOP SYN1 SYN3 SYNJ1 SYTL2 TBC1D30 TBC1D9 TENM2 THBS3 THBS4 TLCD3B TMEM130 TMEM169 TMEM59L TNIK TPM2 TRIM67 TRMT11 TUBE1 TXNRD2 UNC13A UNC5A UNC79 UNC80 USP44 VPS13D VPS37B VSTM2L WDR27 WIPI1 WSB1 ZDHHC4 ZFP41 ZNF397 ZNF501 ZNF562

Column: pgen.1011093.s003.xlsx-Sheet1-iNs_DELhet_n_335
Genes (96): ADCK2 AFAP1L2 ASPHD1 BAZ2B CACNG8 CALY CAMK2N1 CAMTA2 CATSPERG CBX2 CCDC136 CECR2 CENPV CHRD DAPK1 DLGAP1 DTX3 DUSP26 EPHA3 EPHA7 FAM131A GALNTL6 GAREM2 GBX2 GCN1 GIPR GPR63 H4C16 HIGD2A HS6ST2 HUNK INPP1 ITGA10 KLHL29 LASP1NB LHFPL6 LMO4 LRATD1 LRRN2 LY6H LYSMD4 MAP1LC3A MAPK12 MEGF11 MYO16 NEBL NEFM NLGN4X NR6A1 OTULINL P4HTM PCDH7 PCDHGB6 PDZRN3 PLCL1 PLIN2 POLR3GL PPP2R2C PROX1 PSD3 RASGRP2 RBFOX3 RFTN1 RGMA RNASEH2B RNF122 SAMD10 SETBP1 SKIDA1 SMARCA2 STK38L TMEM168 TMEM74B TMTC4 TRIQK TXNRD2 UNC13B VAX2 VSNL1 ZBED3 ZFP82 ZNF132 ZNF254 ZNF506 ZNF536 ZNF544 ZNF562 ZNF577 ZNF649 ZNF671 ZNF681 ZNF785 ZNF804A ZNF844 ZNF85 ZSCAN1

Column: pgen.1011093.s003.xlsx-Sheet1-Unnamed_9
Genes (231): ACTA2 AGPAT2 AGTRAP AHNAK AHRR AKAP12 ALPK2 ANKS1B ANXA2 ANXA5 ANXA6 ARHGAP42 AUTS2 AXL B3GAT2 BEND4 BOK BTBD19 C1QL4 C3orf18 CA12 CACNA2D1 CALHM5 CALU CAST CAV1 CBLB CCDC8 CCDC80 CCN1 CD44 CDC42EP1 CDKN1A CFLAR CHD3 CLIC1 CMPK1 CNN3 COL13A1 COL19A1 COL27A1 COL3A1 COL5A3 COL8A1 CPNE8 CPT1A CPVL CRTAP CSMD1 CTDSP1 CTSA CUX2 CXXC5 CYBRD1 DDR1 DNAJC22 DOK5 E2F7 EBF3 ECM1 EFEMP2 ELK3 EMP3 EPHB4 EZR FAM114A1 FAM174A FAS FBLN5 FCGRT FDFT1 FDPS FLNC FOSL2 FOXP2 GALNT17 GFPT2 GLIPR1 GPNMB GSN H1-0 HLA-DMA HLA-E HSD17B11 HSPB1 ICAM1 ID2 IER3 IER5 IFIT2 IFITM2 IFITM3 IFTAP ILDR2 INF2 INHBA INHBB IRAK1 ITGA3 ITGA4 ITGB1 ITM2C ITPKB JAG1 JAK1 KCNH5 KIF13A KRT8 LAMB2 LAMP1 LASP1 LDLRAD4 LGALS1 LGALS3 LIPA LMCD1 LMNA LOXL2 LRIG3 LRP10 LRP4 LRRN1 MARVELD1 MDM2 MED18 MEF2C MEIS1 MGLL MLC1 MMP14 MTUS2 MVP MYH9 MYL12A MYL9 MYLK MYOF NHSL1 NIBAN2 NOTCH2 NQO1 NTM NXPH1 ORC5 P2RX3 P4HB PALM2AKAP2 PAMR1 PBXIP1 PCDHGB7 PDE12 PDLIM4 PEA15 PHACTR3 PID1 PIEZO1 PLAU PLEKHG1 PLIN3 PLPP3 PLTP PLXDC1 PLXNA4 PLXND1 PMEL POU2F2 POU3F1 POU6F2 PPP1R14C PREX1 PRSS23 PTP4A2 RAB13 RAB31 RAB34 RFPL2 RGS3 RHOC RIMBP2 RNF144A RPH3A RPS27L RRAD RUNX1 S100A16 S1PR3 SAMD11 SAV1 SCPEP1 SDC2 SERPINE1 SGK1 SHC1 SLC12A4 SLC16A6 SLC1A3 SLC2A1 SLC6A15 SMAD7 SMIM26 SNX7 SPARC SPATA18 SPATS2L ST3GAL1 SYNC SZRD1 TAGLN TAGLN2 TDRD7 TFPI THBS1 TLN1 TMC6 TMEM123 TP53I3 TPM2 TPP1 TRAM2 TUBB6 UBE2E3 VIM WWTR1 YAP1 ZBTB7B ZFHX4 ZFP36L1 ZNF471 ZNF502 ZNF597 ZNF667

Column: pgen.1011093.s003.xlsx-Sheet1-iNs_DELhom_n_145
Genes (89): ALDOC ANKS1B CALY CCDC181 CDH8 CDK10 CENPV CES4A CHCHD2 CHD5 COMT CPNE7 CPSF4 CRABP1 CYB561 DLGAP1 DSEL EME2 ENC1 ETV1 EXD3 FNDC9 GALNTL6 GCK GLRA3 HS6ST2 IDI1 KCND2 KIFC2 KIRREL3 L3MBTL1 LETMD1 LRATD1 LTBP4 LY6H LYNX1 MAP1LC3A MAPK11 MAPK12 MYO16 NBEAL2 NEIL1 NLGN4X NME3 NNAT NRBP2 NRCAM NUDT14 OLFM3 OPCML ORAI2 PDZRN3 PFKL PFKP PGGHG PLPPR5 PLXNA3 PNCK POR PTPRG PTPRR RFTN1 RHPN1 ROGDI RPP25L RUNX1T1 RYR2 SEMA4B SGSM3 SLC12A5 SLC41A3 SPRN STX1A THEM6 TLE2 TMEM145 TMEM74B TRAM1L1 TRIM46 TUBA1A TUBA1B TXNRD2 UNC45A VAMP1 YWHAG ZFP41 ZNF385B ZNF501 ZNF85

Column: pgen.1011093.s003.xlsx-Sheet1-Unnamed_11
Genes (53): ADCYAP1 ASTN2 ATF3 BHLHE22 CACNA2D1 CBLN2 CLIC1 CLSTN2 CRYZ CSMD1 CSRP1 DCUN1D3 DRC4 EBF3 EGR1 GDF11 GPR176 H1-0 HMCN2 IFTAP KCNJ14 KCNQ3 LDHA LHX4 MED18 MYL9 NACA NHLH1 OXCT1 P2RX3 PCDHGB7 POU2F2 POU3F1 PTGR1 RAD51C RAI14 RFPL2 RGS4 RNF144A RPH3A RPL11 RPL26 RPL30 RPL37A RPS15A RPS20 RPS25 SLC6A17 SOX11 THBS1 TYW3 ZFHX2 ZNF337

Column: pgen.1011093.s003.xlsx-Sheet1-iNs_DELhet_PB_n_1034
Genes (347): AACS ABCD2 ABTB1 ACADVL ACVR1C ADAM22 ADD3 AEBP1 AIFM2 AK4 AKAP7 AKT2 ALCAM AMH AMIGO1 AMMECR1L ANKS1B ANTXR2 ANXA5 AP1G2 APCDD1 ARHGAP24 ARHGAP26 ARL10 ARL4C ARSB ASXL1 ATG16L1 ATP1A1 AUTS2 B3GAT2 B4GALNT4 BDNF BEND4 BLTP2 BOK BRD2 BTBD3 C10orf143 C3 C6orf89 CA2 CACNA2D1 CACNG8 CAMK1D CAMK2A CAND2 CBX6 CCDC136 CCDC142 CCDC78 CCDC8 CCDC80 CCNP CD164 CD2BP2 CDK10 CDK9 CELF2 CEP85L CES4A CFAP100 CHD3 CLMP CLPB CNGB1 CNNM2 CNTN2 COL11A2 COL7A1 COMT COX20 CSRP1 CTNNA1 CXCR4 D2HGDH DDX17 DDX39B DIABLO DLG5 DLST DNAJB14 DNAJB2 DNAJC15 DNM3 DPY19L4 DUSP6 ECE2 EFR3A EFR3B EGLN1 EGLN3 EGR1 EHBP1L1 ELAPOR1 EML1 EML3 EML5 ENOSF1 ENTPD3 EPB41L2 EPHA10 EPHA5 EPS8L2 ERF FAM114A1 FAM120A FAM162A FGF17 FKBP10 FNDC9 FOS FOXK1 FOXO3 FSTL4 GABRG1 GABRR1 GALNT7 GALNTL6 GANAB GATAD2B GFRA3 GGA2 GLB1L GLE1 GLYCTK GNB3 GNL1 GNL3L GOLGA8A GOLGA8B GPC5 GPR176 GPRIN2 GRIN1 GRP GSN GULP1 H2BC21 H2BC5 HCFC1 HCRTR1 HGSNAT HRK HS3ST1 HSD17B12 HSF4 ICAM5 IL6ST INHA INSYN2A IQCN IRAK3 IRGQ IRS2 JAG1 JAKMIP3 KCNC2 KCND2 KCNH4 KCNH5 KCNJ3 KCNMB3 KCTD15 KDM3A KIAA1217 KIFC2 KLF11 KLF13 KLHL29 KLHL35 KSR2 LDHA LIMCH1 LMBRD2 LMCD1 LRATD2 LRP2BP LRRC37A3 LRRC56 LTBP1 LTBP3 LY6H MAF MAMDC4 MAPK12 MARVELD1 MAVS MCAM MCTP1 MDGA2 MDK MFAP3L MIDEAS MNMIP1 MPPED2 MRPL32 MSANTD1 MST1 MXD4 NARF NCAM2 NDST2 NDUFA13 NEB NFAT5 NGB NOL9 NOTCH2 NOXA1 NPEPL1 NPNT NPTX1 NPY1R NR4A2 NR6A1 NRDE2 NRP1 NSMCE4A OBSL1 OLFM3 OPLAH OTP OTUD7B PABPC1L PAQR6 PARVB PBXIP1 PCBD2 PDE12 PDE4D PDE8A PDGFB PDIA2 PDPR PFKP PHF13 PHF8 PHYKPL PIGV PIGZ PIK3R1 PLAGL1 PMS2 PNCK PNMA1 PNMA5 PNPLA3 PPFIA4 PPM1M PPP1R3E PPP1R9A PRKACB PRKCA PRKCQ PROX2 PRTFDC1 PTHLH PTPRH PTPRR QNG1 RAB30 RAB34 RAB40B RASGEF1A RASGRP2 RASSF7 REC8 RGP1 RGS11 RGS2 RGS4 RNF207 RPS4Y1 RYR2 S100A6 SCG2 SDC2 SEMA3B SEMA3C SERPINE2 SETD1B SHROOM1 SIPA1L1 SIX1 SIX4 SLC25A45 SLC26A8 SLC2A13 SLC39A10 SLC6A1 SLC9A8 SMAD9 SNRNP200 SNRNP70 SNX25 SORCS3 SPHKAP SPRN SSX2IP STH STT3B SYBU SYN3 SYPL1 TAPBP TBC1D9B TBL1XR1 TENM2 TENT5A TG TGFB1 THBS4 TIMP3 TLL2 TLX2 TLX3 TMC3 TMEM117 TMEM120B TMEM130 TMEM234 TMEM74B TMEM80 TMOD1 TP53I3 TRANK1 TRIM4 TUB TUBGCP6 TWF1 TXNDC15 TXNRD2 UBE2Z VSTM5 WDR90 WIPI1 XKR6 XKR8 YJEFN3 ZBTB8B ZDHHC14 ZFHX4 ZFP41 ZNF276 ZNF502 ZNF512B

Column: pgen.1011093.s003.xlsx-Sheet1-Unnamed_13
Genes (656): A4GALT ACAT1 ACBD6 ACOT13 ACOT7 ACTB ACTG1 ACTR10 ACTR2 ADAMTS7 ADPRHL1 AGPAT1 AIMP2 AIP ALDH2 ALG3 AMOTL1 ANAPC11 ANKRD17 APBB1 APEH APRT ARCN1 ARL16 ARPC3 ASCL1 ATAD1 ATAT1 ATL1 ATMIN ATOX1 ATP2C2 ATP5F1B ATP5F1C ATP5F1D ATP5MC1 ATP5MC3 ATP5MF ATP5MG ATP5MK ATP5PB ATP5PF ATP6V1G2 ATP6V1H AURKAIP1 BACH1 BAD BAG6 BANF1 BBLN BCAT2 BCL11A BCL2L1 BCL7A BCR BRI3 BSG BTBD10 BTBD17 BTF3 C12orf57 C1QTNF1 C1QTNF4 C1orf122 C1orf21 C3orf70 C6orf52 CACNG5 CADM4 CALB1 CAMK2N1 CAPZB CARHSP1 CARM1 CBFA2T3 CBX2 CBX3 CBX4 CBX8 CCDC50 CCM2L CCN1 CCNI CCNJL CCT4 CCT8 CD63 CDC25B CDC34 CDC40 CDC42 CDC42EP4 CDH12 CDH22 CEND1 CERK CFDP1 CFL1 CGA CHCHD1 CHCHD6 CHKA CHMP2A CHN1 CHRNA2 CHRNA6 CHST2 CIB2 CISD2 CIZ1 CKB CKLF CLIC5 CLTA CMC2 CMPK2 CNIH2 CNN2 COLGALT2 COPE COPS3 COPS6 COPS7B CORO2B COTL1 COX14 COX4I1 COX5A COX5B COX6A1 COX6B1 COX7A2 COX7B COX8A COXFA4 CPLX2 CPS1 CRIP2 CRMP1 CSDE1 CSTPP1 CTDNEP1 CTTNBP2NL CUEDC2 CUTA CYB5A CYC1 CYRIB DCXR DDAH1 DDHD2 DDRGK1 DDX1 DEAF1 DECR1 DEPP1 DGAT1 DGUOK DHPS DHRS7 DIRAS1 DNAJA1 DNAJC7 DPF1 DPY30 DPYSL3 DPYSL5 DRAXIN DTD1 DUSP15 DVL3 DYM DYNC1I2 DYNC1LI1 DYNLRB1 DYNLT1 ECH1 ECSIT EIF3E EIF3G EIF3I EIF3L EIF3M EIF4EBP2 EIF5A ELOC EMID1 ENY2 EPB41 EPB41L3 EPN1 ERH ESD EXOC1 EZH2 EZR FAM107B FAM162B FAM171A2 FEZ1 FGD6 FGF9 FGFR1 FH FIG4 FKBP1A FKBP2 FKBP3 FNIP2 FXR1 FYN GABRB3 GADD45GIP1 GBA2 GBX2 GDI1 GDI2 GEMIN2 GGPS1 GLRX GLRX3 GLTP GNAZ GNG2 GNG3 GNG4 GOLM1 GOT2 GPAA1 GPC2 GPR137 GPX3 GPX4 GRINA GSTA4 GSTP1 GTF2F2 GTF3A GTPBP1 H1-10 H4C5 HAX1 HDAC2 HDAC5 HDDC2 HES4 HIGD2A HINT1 HINT3 HLA-DMB HNRNPAB HNRNPH3 HPS3 HRAS HS3ST2 HSBP1 HSDL1 HSF2 HSPA4 HSPE1 IAH1 ID4 IDH2 IDH3B IFTAP ILK INA INHBE INPP5A INSYN1 ITPK1 JAGN1 JPT1 JUND KARS1 KCMF1 KCNN1 KDM1A KIRREL2 KLC1 KLHDC3 KLHL25 KYAT3 LAGE3 LAMTOR3 LAMTOR5 LBH LDB3 LGALS3 LHX4 LIMK2 LMAN2 LMO1 LMO4 LRRC4 LSM2 LSM5 LYPLA2 MANF MAPK4 MAPK8 MAPKAPK2 MAPRE2 MAZ MCRIP1 MCTS1 MDH2 ME2 METAP1 METTL5 MFAP2 MFF MFHAS1 MGST3 MIEN1 MLST8 MMD MPC1 MPDZ MPST MRPL22 MRPL23 MRPL35 MRPL44 MRPL47 MRPL48 MRPL51 MRPL55 MRPS31 MSANTD3 MTCH1 MTIF2 MTIF3 MTUS2 MYH10 MYL12B MYL6B MYO16 MZT2A NABP2 NACA NAE1 NANOS1 NAPA NAXE NCK2 NDUFA1 NDUFA12 NDUFA8 NDUFAB1 NDUFAF1 NDUFB10 NDUFB2 NDUFB3 NDUFB4 NDUFS2 NDUFS4 NDUFS5 NDUFS6 NDUFS7 NDUFV1 NEDD4L NEDD8 NFIL3 NFU1 NHLH1 NICOL1 NKAIN1 NKAIN4 NKIRAS2 NME1 NME7 NMNAT2 NMT2 NOP10 NOSIP NQO2 NR2F6 NR4A1 NRCAM NRDC NSMCE1 NTRK1 NUDC NUDT14 NUDT9 NUTF2 NXN OARD1 OLA1 ORC5 OSBPL3 OST4 OSTF1 OTUB1 OTULINL OXA1L PAFAH1B3 PANX1 PAPSS1 PARP6 PAX6 PCMT1 PDCD5 PDE9A PDRG1 PEBP1 PFDN2 PFKM PFN1 PHB2 PHC2 PHF20 PHYHIPL PIAS4 PIN4 PKN1 PLAA PLAGL2 PLCD1 PLCL1 PLEKHB2 PMEL POFUT1 POLDIP2 POLR2E POLR2G POLR2I POLR2K POU3F1 POU6F2 PPDPF PPHLN1 PPID PPIL3 PPP1R14B PPP1R16B PPP1R18 PPP2R1A PPP2R5D PPP4C PRDX1 PRDX2 PRDX5 PRELID1 PRKRA PSMA3 PSMB1 PSMB4 PSMB6 PSMG3 PTMS PTPN3 PTPRG PYCR1 R3HDM1 R3HDM4 RAB7A RABGAP1 RAI14 RAMP2 RANBP9 RAP1B RAP1GDS1 RARS1 RASL10B RASSF2 RBBP5 RBIS RCN2 REM2 REPIN1 RFK RHEB RHOA RHOT1 RIMS1 RMND1 RNF10 RNF122 RNF167 RNF187 RNF38 ROMO1 RPL11 RPL23 RPL23A RPL24 RPL26 RPL31 RPL34 RPL35A RPL36AL RPL37 RPL37A RPL38 RPL39 RPL6 RPS14 RPS15 RPS15A RPS2 RPS24 RPS27 RPS29 RSPRY1 RSU1 RTKN RTN3 RTN4RL1 RTRAF RUNDC3A SAMM50 SAPCD2 SAT2 SCARF2 SCNM1 SEC13 SEC31A SEC61B SEH1L SERAC1 SGTA SH3BGRL2 SHC1 SHD SHF SIGMAR1 SLC1A5 SLC22A31 SLC24A2 SLC25A11 SLC25A4 SLC25A6 SLC6A17 SLC8A1 SLFN5 SMARCB1 SMARCD3 SMDT1 SMIM18 SMIM26 SNF8 SNRPA SNRPD1 SNRPF SNRPG SNRPN SOX11 SPATS2L SPCS2 SPG21 SPSB4 SRP14 SSNA1 SSU72 STAU1 STK24 STK39 STRAP STRBP SURF1 SVBP SYT13 SYT2 TAF12 TAF1D TAF9 TAFA2 TALDO1 TBC1D1 TBC1D30 TBC1D7 TBCE TBPL1 TECR TERF2IP TIMM22 TIPE1 TKT TLCD3B TLK2 TM9SF4 TMCC1 TMEFF1 TMEM120A TMEM126A TMEM143 TMEM258 TMSB10 TMSB15A TNNT1 TNPO3 TOMM40L TPGS1 TPGS2 TPX2 TRAK2 TRAPPC1 TRIM24 TRIM28 TRIR TRPM6 TSEN15 TSLIG1 TSN TSPAN19 TUBA4A TUFM TXN UBAP2L UBE2E3 UBE2L3 UBE2L6 UBE2M UBL5 UBLCP1 UBXN1 UNC5B UQCRC1 UQCRC2 UQCRH USB1 USP10 USP31 USP39 VAX2 VOPP1 VPS28 VPS37D VTI1B WARS1 WBP2 WDR37 WDR83OS WSB2 XKR7 XRCC1 YARS1 YBX1 YIF1B YIPF3 YWHAE ZDHHC18 ZFTA ZMAT2 ZNF358 ZNF362 ZNF562 ZNF579 ZNF580 ZNF585A ZNF738 ZNF761 ZNF776 ZRANB1

Column: pgen.1011093.s003.xlsx-Sheet1-iNs_DELhom_PB_n_1174
Genes (482): AAK1 ABCD2 ACACA ACAP2 ACSL3 ACSS2 ADAM22 ADAMTS13 ADD3 ADGRG6 AFF4 AGO3 AHNAK AKAP12 AKT3 ALCAM AMD1 ANK2 ANKRD36 ANKRD50 APPL1 ARFGEF1 ARHGAP21 ARHGAP24 ARHGEF1 ARHGEF12 ARID2 ARID4B ARL5A ARMC2 ARMH4 ASH1L ASXL1 ATAD2B ATF7IP ATL3 ATP11B ATR B3GAT2 B4GALT6 BBX BNIP3L BPTF BTAF1 C2CD5 CA2 CACNA1C CACNA2D1 CACNB4 CALCRL CAMK4 CAND1 CCDC14 CCNL1 CCNT2 CCSER2 CD164 CD46 CDC42BPA CDC50A CDC73 CDH6 CELF1 CELF2 CEP170 CEP192 CEP85L CEP95 CEP97 CERT1 CGGBP1 CHD1 CHD3 CLIP1 CLIP4 CLK1 CLK4 CLOCK CNKSR2 CNOT6L CNR1 CNTN2 COG5 CPEB4 CPLANE1 CPSF6 CTC1 CTDSPL2 CTNNA1 CUL5 DCAF17 DCLRE1A DCP2 DDX17 DDX3X DENND1B DENND4C DGKI DHCR7 DICER1 DLG5 DMTF1 DMXL1 DNAH7 DNAJB14 DNM3 DNMT3A DOCK10 DOCK9 DOP1A DPY19L4 DZIP3 EEA1 EEF1AKMT2 EFR3A EGR1 ELK4 ELOVL2 ELOVL6 EML5 ENO1 ENPP4 EPB41L2 EPHA3 EPHA5 EPS8L2 ERF ESCO1 ESRRG ETNK1 FADS1 FADS2 FAM169A FAM171B FAM184A FAR1 FASN FBXL4 FCHO2 FDFT1 FER FGFBP3 FHIP2A FMN1 FNBP1L FNDC3A FOXN2 FREM1 FRS2 FSD1L FSTL4 GALNT7 GATAD2B GNAQ GOLGA8A GPC5 GPRIN2 GRAMD1C GTF2A1 GULP1 HAUS3 HCFC2 HDAC9 HEATR1 HECTD2 HFM1 HIPK3 HLTF HNRNPU HOOK3 HS2ST1 HSD17B12 HYCC1 IBTK ICA1L ICAM5 IDI1 IER2 IFT80 IGF1R IKZF5 IL6ST INO80D INSIG1 INSYN2A IRAK3 JAG1 JMJD1C JRK KATNBL1 KCNC2 KCNJ3 KDM3A KIAA1586 KIF21A KIF5B KLF12 KLHDC1 KLHL24 KMT2A KMT2C KMT2E KMT5B KNTC1 KRT8 LARP1B LATS1 LBR LDHA LDLR LDLRAD4 LHX9 LIG4 LIN7C LIPG LNPEP LRP2BP LRP6 LRRC7 LSS LTN1 LUC7L3 MACF1 MAN1A2 MAN2A1 MAPK12 MARF1 MCTP1 MEF2C MFN1 MIB1 MIDEAS MIER1 MIER3 MLH3 MLXIPL MNMIP1 MPHOSPH9 MTMR6 MTMR7 MTR MTX3 MVD MVK MYCBP2 MYNN MYO9A N4BP2 NAA25 NARF NCAM2 NCR3LG1 NEB NEK7 NFAT5 NHLRC2 NHLRC3 NIPBL NOTCH2 NR1D2 NR2C2 NR4A2 NRP1 NSD3 NUFIP2 OGFRL1 OSBPL6 OTUD4 P2RY1 PANK3 PAXBP1 PBRM1 PCDH9 PCF11 PCNP PCNX1 PDE4D PDE4DIP PDE8A PDS5A PEAK1 PFKFB4 PHC3 PHF10 PHF13 PHF14 PHF20L1 PIK3R1 PKN2 PLA2G3 PNISR PNN PNPLA3 POU3F3 PPFIA4 PPM1A PPP1R9A PRDM10 PREPL PRKACB PRKG2 PRP4K PRR14L PSD3 PTAR1 PTBP3 PTPRD PURB PYGO1 QSER1 RAB11FIP2 RAB30 RAD21 RALGAPA1 RANBP6 RAP2A RAPGEF6 RASA2 RASAL2 RASSF7 RASSF8 RB1CC1 RBBP6 RBM12B RBM25 RBM26 RBM27 RBM39 RC3H2 RCOR3 REV3L RFX3 RFX7 RGPD5 RICTOR RIMS2 RNF19A RNMT RO60 RPS6KB1 RRM2B RSBN1 RSPH9 RSRC2 RYR2 S100A6 SACM1L SCAI SCAPER SCD SCN2A SECISBP2 SECISBP2L SEMA3C SF3B1 SH2D5 SH3YL1 SHC4 SIX4 SLC12A2 SLC16A3 SLC25A36 SLC2A13 SLC39A10 SLC4A7 SLK SMCHD1 SMG1 SMIM13 SNX13 SNX25 SOCS6 SON SOS1 SP3 SPOPL SPRED1 SREBF1 SREK1 SRSF11 SSX2IP STAM2 STARD4 STT3B SUCO SYN3 TAOK1 TARBP1 TASOR TBL1XR1 TCF4 TENT2 TFRC TGFB2 THAP5 THSD7A TIA1 TMC3 TMEM106B TMEM135 TMEM170B TMEM67 TMEM97 TMTC3 TNKS TNKS2 TOP2B TRANK1 TRDMT1 TRIM2 TRIM52 TRMT13 TRPC1 TRPM7 TTC14 TTC3 TWF1 U2SURP UBA6 UBN2 UBR1 UBR3 UBR5 UBXN4 UBXN7 UFL1 UNC80 USP25 USP34 VEGFA VPS36 VPS54 WAPL WDR26 WDR27 WDR86 WDR90 XKR4 XPO4 XRN1 YBX2 YOD1 ZBED6 ZBTB10 ZBTB44 ZBTB6 ZC3H6 ZDHHC17 ZDHHC20 ZFHX4 ZFP30 ZFY ZFYVE16 ZNF12 ZNF236 ZNF24 ZNF25 ZNF250 ZNF276 ZNF280D ZNF292 ZNF382 ZNF43 ZNF432 ZNF451 ZNF484 ZNF518A ZNF518B ZNF540 ZNF569 ZNF584 ZNF594 ZNF615 ZNF655 ZNF704 ZNF708 ZNF714 ZNF721 ZNF793 ZNF846 ZNF891 ZZZ3
